Paper: PMC6129576
Gene lists read by software from the paper's tables and supplementary files (Rummagene). Names were converted to human gene symbols, whatever the organism studied; row order is not kept.

Column: fonc-08-00352.nxml--Gene_target
Caption: Table **2**  miRNAs involved in the PARP inhibitors response, through the regulation of DNA repair genesBRCA1CHEK2RAD51RAD51 and RAD51DRAD51 and REV1ATM and BRCA1MSH2CCNE2SMARCA5
Genes (6): BRCA1, CCNE2, CHEK2, MSH2, RAD51, SMARCA5
